Paper: PMC6078963 (part 2 of 7)
Source: Rummagene, which extracts columns of genes from supplementary tables. Genes are given as human symbols even where the study used another organism, and not in the table's order.

Column: 41467_2018_5311_MOESM5_ESM.xlsx-48h_OE_UP_Vs_ATAC-mgi_database_human_gene
Caption: data from fli:hHLXOE or hlx1MO embryos at 48 hpf (NBT, P ≤ 0.05 and ≥**2**)  Supplementary Data 2
Genes (1952): NEGR1, GATA5, ADARB1, CHRNB2, RAPGEF2, QSOX2, KBTBD7, DNAAF9, TNC, PREX2, SZT2, YWHAE, ENSA, LCA5, RPS18, NLRC5, ALDH1L2, VPS54, WASHC4, SNCG, DMTF1, NBR1, ANKS3, ZNF142, FJX1, WNT5A, PCDH1, NELL2, GPR63, PLA2G4A, ITSN2, JPH2, JPH1, USP32, LCAT, HSD11B2, KDM4C, KATNAL1, BIRC6, STARD13, RPS6KA3, FAR1, IDE, FAM114A1, CHD8, SCML4, H3C6, CPD, KIT, HACE1, SLC25A1, NUP210, PDE5A, SCD, ENO2, MAPK6, FREM2, CSF3R, GIGYF2, FAT4, SV2A, TPP2, SPATA18, RBM27, RBL2, TMEM38A, BNIPL, GRHL2, SMAP2, PALM2AKAP2, KAT6B, MAP3K15, ELAVL4, CACNA1B, DIP2A, MTMR8, ISM2, TMEM200A, TMEM62, PPP3R1, ROCK1, GDPD2, MYOM2, H3C4, ELMOD1, GRIA3, ASPM, MYLK, MUC5AC, TMPRSS4, HIP1R, VAMP1, ST8SIA5, VWA2, MAPKBP1, MTCL1, STRN4, ERBIN, PAPSS1, PLAT, LY75, ARHGEF11, GOLM2, SIPA1L3, PLPBP, ZFYVE9, OCM, USP11, WDR81, TULP4, LRRC38, CUBN, IBTK, TIAM2, GDPD5, PTPRS, PIKFYVE, CACNA1G, ELOVL1, PLEC, FER, DENND4B, RSL24D1, SRGAP2, DGKH, LAMC3, WNT7A, POLK, TMOD1, DYNC1I1, HECTD4, B3GNT7, MYO9B, CDYL, VPS13A, HHATL, DENND3, FERMT1, PLXNB2, CPAMD8, TUBA1B, ADGRA1, INO80B, TNS2, RPS9, RICTOR, RETREG2, RPS10-NUDT3, NXF1, FANCD2, EPHA4, NR6A1, ADRB1, ESRP2, SP9, KCNC1, KIF20B, EMSY, ZDHHC12, KDM5C, ARHGAP12, IGF2BP2, F10, FBXW8, AASDH, DNM1, MAP3K3, STRN3, WWTR1, RAI2, FRYL, KIF1B, SLF1, GBA2, SLC7A14, KCNK1, L3MBTL1, MYOCD, NEURL4, GGT5, SALL4, KCNJ2, CEP350, MEGF8, NME2, LRP5, PDGFRB, MAN2B1, DSEL, ARHGEF16, TMEM120B, KIF21B, PTPN13, MIF4GD, EPB41L3, MX2, CLASP1, LRP3, PDE4A, FBXO22, COL5A2, FBXW5, ADGRD2, DSP, CLOCK, CA5B, GNAI3, CCNY, KATNIP, CLIP1, HDLBP, ABL1, PLEKHA7, MBTPS1, KIF16B, TECPR2, BRAF, PPFIBP2, MGAT4A, SNAP25, DUSP16, GANC, CCDC102A, CEP152, EXTL3, IGSF3, TMEM168, NRXN1, ACVR2A, EPCAM, FEZ1, PCNX1, ADGRA2, MTMR9, PIP5K1A, ARSD, LGALS8, CACNA1C, SLC8A1, IGF2BP1, VGLL4, ATL1, PAM, KRTCAP3, CHD9, KMT2C, LUM, CLASP2, MTMR7, TOP2B, PDE3A, ULK1, PDGFRA, WDFY3, SCN8A, RHAG, ITGA6, MT-ND3, SNRK, KCTD17, CDK16, ZNF451, CNOT6L, TMEM178B, ARHGAP21, DHX8, PAPLN, SEMA3C, LTN1, JDP2, VIPR1, TNIK, ARHGEF18, NCOA2, NDST1, ARMC2, RAD23B, MYT1, CHST3, ZZZ3, KIAA0319L, TMBIM1, DNMBP, RECQL4, ELMOD3, ANK3, SACK1H, LHX5, MCM3AP, EHD2, CCN6, CDCP1, COL11A2, KAT2B, TRARG1, SPEG, IGF2R, ACTN4, CDC42BPB, ITGA2, OSBPL5, ADGRV1, SIRT1, NTRK3, LRP12, NLK, FAT1, NCBP3, FHIP2A, PLXNA3, CHPF2, SNRNP200, LAMA4, PCDH17, CACNB2, CHDH, CAPN5, WNT2B, ZFAT, WNT3, SAMD4A, SRL, ALS2, NME5, GIPC1, BLTP1, RHPN2, INSR, EHMT2, JAK2, ABHD10, MAP3K13, MAPK8IP2, DKK2, VSNL1, PRKDC, CCKAR, KIF3B, SCN1B, BNIP2, BOC, POLN, ECPAS, CPA6, NKD2, HOXA13, CSF1R, LARGE1, LIG4, RALY, TNRC6B, RNF139, RPL4, P4HB, EFCAB14, DCTN1, PLPPR1, TRIM37, EEF1G, GPT2, ACTN2, CASQ1, ECE1, TMEM116, CXADR, DCHS1, CAMSAP3, AGO1, OCLN, RIPOR3, TRPV4, SP7, INTS2, RAB3A, TFAP2A, FBXO10, ADAM23, UBR2, SORL1, OSBP, IFT172, SIPA1L2, SLC19A2, ADSS2, DOCK5, PPP4R1, NEXMIF, MYO9A, PCSK2, DENND4C, RFX7, DNAH12, HPS1, TRIP12, GANAB, BRWD1, B3GALT6, DPY19L3, INTU, PLCD3, SUN1, F2RL1, IKBKE, ACAN, CEACAM5, FAM20A, DMWD, PEAK1, AACS, AARS1, RHBDL2, COL6A2, CC2D2A, DYRK3, DRD4, ZNF608, INPP5E, DSCAM, CDR2, CACNA2D1, ITGBL1, FBXW7, TLL1, APBB2, KLF13, CYP7B1, ANKRD6, LRSAM1, HSPG2, RPS7, EPHB2, KIF5A, VPS8, PLCXD1, SVEP1, MYOF, PTPN3, MMP15, TMEM198, NOVA1, ECM2, THBS3, LZTS1, FGD4, SEC24D, KDM5A, GOT1, WDR90, PCMTD2, TPR, ADISSP, NABP2, WDR53, FZD10, CEMIP, SLC35F1, HOXB3, TRMT44, CUX2, HMX3, TAOK1, COL14A1, TBC1D8B, RPS17, KLHL17, UBE3B, SPINT2, ESYT1, IVNS1ABP, TBC1D30, RPLP0, SNED1, PTPRU, INTS4, ERBB2, EXOC5, MAGI1, GDF7, CEP170B, SLC7A3, RASGRF2, FRS2, CRB1, PHF8, SRC, NDRG2, ABCG1, SPTAN1, ANKRD50, RABEP1, ENTREP3, COL7A1, BACH2, DYNC1H1, PLXNA2, P2RY6, TRAPPC12, CDK6, GDPD3, PLCB3, NWD2, ARHGEF10, NEK1, ADA, ABLIM2, GFOD1, MPP2, NBN, CHD1, SLC24A5, TEP1, SP8, PROX1, DIPK1B, ATP7A, TTC3, CDK4, KDF1, PDK1, MAML3, GRAMD1B, HSPA1B, NFIC, EEF2K, GRK3, PRKG1, TOP3A, BICD2, MYLK4, ABCC10, SLC8A3, PCDH19, ZNF281, IKBKB, FGFR4, CHFR, NBAS, ELAVL3, RALGAPB, JUND, KCNJ10, SLC20A2, C2CD2, ZFYVE26, TBC1D2B, WDR91, SEMA6B, RBM15, SLITRK6, NBEAL1, CCDC141, RREB1, ABCD1, SYN2, MXD1, PPP1R9B, TMEM94, VPS13D, RAPGEFL1, FMNL2, MST1R, H3C10, SPEF2, FGF13, EIF3F, FGFR2, MAPK12, P2RY1, TRIP11, FRK, DAPK1, IGFBP3, LNX1, SAMD10, DOCK8, BMP1, EGR3, PSD2, RHCG, OTUD7A, CHD4, ZNF513, ATP8B4, RPS25, FRMD4B, PACS2, ZSWIM8, BRSK2, ADNP, BIN3, OSBPL6, COLGALT1, PTCH1, FYCO1, ACACB, PACSIN1, ARHGEF38, TASOR, MAST3, VPS39, COL2A1, LRRC8C, SLC41A1, DLG3, PLA2R1, CLCN4, INPP5F, DENND5A, PARD6B, NKX6-1, MYOT, LINGO1, SYT4, B4GALT5, SHANK2, DISP1, BRPF3, BTAF1, SVIL, CRHR1, RBSN, NRBP2, ABCC8, PEX6, LRRK2, RAB3GAP2, TMUB2, FSTL5, GATM, ATP8A2, MYO10, PALS1, MYBPH, CPLANE1, CHN2, HTR3A, LAMA1, NFKBIL1, POLRMT, ENTPD3, CACNA1S, SNX21, SSH3, GDAP1L1, FAM13C, DNAJB9, EML3, TENM1, SCG2, GRIPAP1, TM9SF1, CLIP2, ARHGEF19, GALNT12, THRB, LMLN, C5orf24, MYH9, SEMA3A, HELB, ZNF280D, SLC2A3, EGFR, SCARA5, UBXN2A, FHIP1B, SPTBN5, SEMA5B, ABTB1, LMF2, TONSL, UBASH3B, TRAPPC9, TSPAN7, EIF2AK2, RPL11, EEIG2, PDGFC, RPGRIP1L, TYRO3, DAAM1, AFTPH, PCDH20, NOTCH2, VWA8, MADD, WDR11, DLEC1, FAM135B, CHST7, CNTN2, BBS4, ADRA2B, RET, CPEB4, VCPIP1, ROCK2, CHPF, SEMA3G, HAPLN3, EGF, RAB31, ANKRD52, CACNG4, ANKRD44, DIRAS1, L3HYPDH, MPZL1, DNAJC6, ZFX, KCNQ3, NXPE3, ANXA6, EIF3C, KDM4A, NAV2, WRN, DNAJC16, MROH1, NOD1, KERA, CASD1, C3, AMPD1, NHS, PXN, CNKSR1, NRDE2, NTRK2, DDHD1, BCL9, MDN1, OBSCN, PPM1K, LAMB1, TGFBR3, CNR1, AGRN, FAT3, SNCAIP, PITX2, PDS5B, PAX3, PLEKHH1, TRRAP, PLD3, FARP2, ATR, TTI1, ST13, VPS50, ZFYVE16, GPR158, FAT2, RFX4, LAMB2, TBX20, B4GALNT4, ADCY5, TPI1, PDE3B, DAG1, TKT, ARMC6, SLC1A2, KCNH7, EPS8L3, FNIP1, MAN1B1, AREL1, KDSR, POU4F1, SCAF8, BICD1, PHF13, H4C3, MEP1B, AMD1, CFTR, NRIP2, IL11RA, SORCS2, VPS13C, SNX29, PCBP4, RFLNB, ITGB1, CMKLR2, TRIM32, MYCBP2, WT1, ESPN, AKAP6, DBNL, USP48, CTTNBP2, STRN, SEC62, ADAMTS2, EIF2AK3, TPRA1, FLRT2, SIPA1L1, SOCS4, PHKA2, FBXO30, SBF2, ANKFN1, PPM1B, TNKS, RALB, XRN1, B3GAT1, SNF8, LRCH1, SMPD4, ZNF536, UBR5, PLPP3, UTP20, KAT2A, HERC2, NCOA7, LARP1, CLPX, CABIN1, DLC1, CRTC3, SCAP, RALGAPA1, MYO19, MED12, BTBD7, PHF12, LRRFIP1, SERPINI1, NCOA3, KANK2, PLXDC2, HES6, MBNL1, DYRK4, NUP98, THBS2, ITIH5, APBA2, NCAM2, DHX9, ITGB4, CTNND1, DIPK1C, ARAP2, CADM2, USP49, PRKACG, PDZD2, L1CAM, PBRM1, ERCC6, TUBA3D, ADGRG6, CEP162, ZNF407, ARL5B, SEMA3D, TRPC1, SAMD14, SLC34A2, DNAH7, ZFYVE1, UHMK1, PPP3CA, EEF2, PROM1, ABCC9, CYP11B1, MAN2A2, TTC21B, CUEDC1, DNAH6, ANK1, EHD3, ASCC3, PLEK2, STX16, KCNK6, SLMAP, C2CD3, ADAM22, PLPP7, COL4A6, VGLL3, OGA, SEMA6A, PRKD3, ZDHHC17, AASS, MYO18A, FSTL1, ABCD3, P4HTM, NAT16, PRDM15, OPCML, IFFO1, HECTD1, PAH, SYT9, STX1B, EPPK1, SFXN5, MAPK9, IPO8, ZEB2, HPD, ACOX3, KIDINS220, SLC12A7, KIF13A, PPP6R2, EFHD2, KCNB1, SHC2, MICAL3, RPL14, FYN, GCN1, SLC6A9, EMILIN1, RNF215, PPM1E, SLC23A2, NGEF, KCNC4, OSBPL11, RNF167, WDR26, FITM1, POLQ, INTS6L, RD3, CDH1, SSTR5, RCE1, CSMD2, TENM3, GPCPD1, SCIN, TMEM185A, PYCR3, SCRIB, AMBRA1, PDE6B, WASF1, PREX1, SACK1B, GAD2, CEP290, EXT1, RPS6, MLEC, MTOR, KIF1A, ACSBG2, ARL14, MATCAP1, HDHD5, PRCC, USP25, PLEKHO1, EDAR, COL6A1, OTUD7B, B4GAT1, INPPL1, WFIKKN2, NAV3, PABPC4, PID1, WHRN, ARSI, TBC1D4, CNTN4, PIK3R1, MERTK, AMT, ZNF532, SLC60A2, RGPD8, PLEKHM1, SPOCK2, SEMA6D, BTBD2, NCAM1, BRD1, SIN3B, ADCY9, NRIP1, HUWE1, CLCN3, APPL1, MLLT1, SPIN1, NAA25, ITPKB, CLDN7, CDH8, MAPK8IP3, FAM149B1, LARP1B, DOK4, GGA3, RPL13A, COLGALT2, LIFR, DLK2, STX10, USF2, MRC2, OSBPL2, SLC6A2, FRY, PLD2, SPG11, ERCC6L2, SMARCAD1, AGO2, SGMS2, EML5, GRIN2A, SYT13, JAG2, ACCS, CCM2, TIAM1, KANK1, H3C8, ZNF319, SRF, ARFGEF3, CEP89, SEC23A, LAS1L, ATRNL1, GAPVD1, TGFB2, AKAP10, ARHGAP32, SRCIN1, TCF19, LRP1, INTS1, RUBCN, SLITRK1, CERCAM, SLC35F3, SPAG16, AKAP11, CABLES1, TBC1D9, ABCA1, AGBL1, NDRG4, FGF18, GAN, LMX1B, FILIP1, SOX10, ADAMTS12, FER1L6, ITGB8, SPRED2, TPT1, LIMK2, H4C8, TEX2, PHLDB2, SNAP47, CDK14, KIRREL1, COL4A1, SARDH, GFAP, NACC1, PPFIA3, PSD, ADAMTS18, MYO6, TRIM3, SYNDIG1, NRXN2, GOLGA2, CIT, RPL7A, POMGNT1, GRIP1, RNF144A, CADM4, GNPAT, BRINP1, ZMYM2, CDH26, CCPG1, IP6K1, ROBO3, ITGAV, BCAM, CASZ1, CCDC88C, COL1A1, MAP3K4, H4C13, DPY19L1, SPSB1, XYLT1, MET, PHLDB1, WNT10A, TBC1D25, NUDT4, TBC1D31, DPYSL3, SLC7A8, KDM3B, SMPX, KIRREL3, RIPK1, VKORC1, RRAS2, TRAPPC8, ADAMTS17, YES1, KCNH5, MKS1, TMF1, DDR1, H3C15, METTL25, SLC16A6, NFASC, CAMK2D, CNNM3, INPP4A, CACNB3, FSD1L, SYNE1, MAP2K7, OTOA, TUBB1, TLN2, PPL, ESYT3, GLDN, LAMC1, SEMA3B, CYLD, FNBP1, MAG, PKD2L1, ITM2C, DTX3, BMAL2, PNPLA6, SCAPER, THSD4, MICALL1, ADAP1, APPL2, OLFML2B, BCL11B, COL6A6, EN1, PCIF1, CNOT1, GFPT1, RBM10, RAPGEF5, VWA5B2, PKD1, PPP1R9A, ZEB1, MAPKAP1, RCOR3, VCL, ARID1A, NHSL1, TJP2, SMG1, KLHL41, TWSG1, SYNE3, CDK19, ISLR2, ASIC1, DOCK7, TIAL1, PCYT1A, PRDM12, UBR4, SPON1, KBTBD11, PRUNE1, CTDSPL2, CYTH2, CPLX1, USP9X, H4C9, CNN1, OBSL1, C6, AQP3, LURAP1, ACTN1, INTS5, MN1, HECTD2, GUCY1B1, IGF1R, ANKMY1, APC2, PDE4D, LPIN1, REV1, SCAI, YOD1, WNT9A, KCNA3, SREBF1, PTPRF, WAPL, CYB5R4, NPNT, PATJ, ARFGEF1, GABBR2, LHX2, KLHL31, CNTNAP5, RHOBTB1, HEATR5A, KBTBD3, UBP1, GBA1, TMEM106B, SETX, ITSN1, H4C16, HIP1, ARHGAP5, ADCY6, STAG2, SLC4A11, CTNNAL1, SLC25A23, TLN1, TCF3, RNF169, TBC1D12, SCG3, GNAZ, ISL2, NTN4, JAG1, ORAI2, UGT8, BCAR3, POLH, DACT1, TTN, EHBP1, CORO2B, RGS6, DYRK1B, C1QTNF6, STMN2, MMP28, ANKRD13A, TAX1BP1, HTT, CDC5L, CADPS, ZNF652, EHD1, LATS2, EFNA5, ADCY3, ARHGAP23, IRAG1, ARHGEF17, GPR37, KLHL3, ARFGEF2, GAL3ST1, PPP1CA, HMCN1, PCNX4, SLC6A13, CYP26C1, MAP3K12, DTX2, KNTC1, EXOC4, TUBA1A, THBS1, PKD2, FRMD4A, SLC12A4, ABCA3, CSMD3, KIF1C, ZNF618, GTF2IRD1, CCDC3, CORO7-PAM16, CAPN7, SLC71A2, FN1, PNPLA7, DBN1, ABCB6, DNAH2, TMPRSS9, PKN2, SHISA4, OGN, ATM, ATP10A, L3MBTL3, MCF2L, UACA, P2RX5, SMURF2, ABL2, ZNF800, ADAM17, PLCG1, DPYD, AP1M2, AFDN, CAMSAP1, RPS6KA4, ATP8B1, DVL3, CAVIN1, LEPR, DAPK2, WNT3A, EPG5, CLEC4M, H4C1, DDIT4, ZBTB34, LDLR, SOX1, H2AC13, ZMYND8, SRGAP1, DOCK11, PBX3, SPTBN1, RIPOR2, PPP2R3A, OGT, PLBD1, POLL, VOPP1, PARP4, ACE, ADSS1, VIPR2, RXRB, ANXA1, PRKCA, SHCBP1, SMOC1, ITGA1, ADAMTS5, PELI2, KDM5B, IGDCC4, ZNF516, SFXN1, SDK1, MUL1, DHX57, KIF21A, GCH1, KLF4, TMEM67, LTBP3, TRIO, HERC3, POTEF, RAP1GAP, KBTBD12, CASP10, TP53BP2, ADAMTSL3, HOXC4, FGFR1, ADAM11, RTEL1, KCNN2, PHF24, PTPRN, DNAH10, ACTR3, SST, ITGB6, CPLX2, STRIP2, MYO7A, DAPK3, GABBR1, MYO5A, CHD6, MEGF6, SHPRH, DLL1, HGSNAT, TMOD2, KIF7, WWC1, MGLL, RPL31, RARG, TMEM184C, ADAMTS9, ARHGAP35, SETD2, CTNNA2, SINHCAF, RSU1, MTMR4, RASGRF1, NF1, AMIGO1, AP3B2, CROCC, TSC2, ATP11A, UNKL, CDC50B, FZD4, ARNT2, MED13, LNPEP, RBP4, GRK1, DMRT2, GPD2, VIRMA, NLGN3, ALDH4A1, SEC31A, ANO8, MAP3K1, SLC4A1AP, SFXN3, NBEAL2, COL12A1, ATXN1, XYLT2, SLC19A1, GOLGA3, ATP2B3, FAM117A, ZMYM4, ARHGEF3, HECW2, TTBK1, ALDH1L1, BEGAIN, HDAC10, LRCH3, TMCC2, ARHGAP42, GREB1L, PIK3R4, PRRC2B, TAF1, PLXNA4, H6PD, AXIN2, ZZEF1, ESRRG, RANBP10, GMPR, HECW1, ECT2L, DOCK9, CTCF, ATP2A1, CDC42EP3, CCNI, SYTL1, RPS6KA5, LONRF2, THSD7A, CEP104, CSPG4, RPL12, UVRAG, FAM124B, GTPBP2, SLIT1, DOC2B, KLHL7, RNPEPL1, NAPB, BCOR, PAMR1, CDH6, TRPS1, BNIP3, HEATR1, CLSTN2, PLD1, ADAMTSL2, DLX3, AGL, PLXNB3, RUSC2, SYDE2, ZNRF3, FAM161A, LGALS1, SPAG9, KIF13B, DTNA, KCNG3, SLC16A4, KIF19, PTPN9, AHR, DDR2, SPTBN2, CASKIN2, PRLR, IPO13, LIX1, ZDHHC7, NPHP3, PANX1, FHDC1, NRP2, WDR35, CAMTA1, ATG14, RYR3, PI4KA, NKX2-2, MSANTD4, HEATR5B, GALNT2, YME1L1, REV3L, CACNA1H, LRP2, NOTCH1, FOXRED2, VIM, ZNF423, TBX3, DMBT1, STX5, CERK, PLCH1, SYNPO2L, HHIP, YKT6, NPR1, SUPT6H, MXRA5, FGF7, PRKRA, ENC1, SYN1, IRS2, CCDC177, STMN3, RGS7, ALX4, WNT9B, HAS3, GRM4, MYO1C, B4GALT4, ARSJ, ADAMTS6, TNMD, ITGB3, SRPK2, WNT6, MOB2, TENM4, APLP2, CILP, CERS4, USP7, YTHDC1, SUOX, TRIM9, CKMT2, SPINT1, TMEM259, TERT, CD109, SGCB, MTMR10, TPPP3, PDE4DIP, DGCR2, ENTREP2, RPS3, CPED1, GATAD2B, EZR, RPL5, LAMA5, LRP1B, EFHC2, KCNJ11, PAPPA2, USP40, SYNM, KLC1, CAPN3, CYTH1, TP73, MFN2, RPL13, TOP1, ARID3A, LRRC8D, RAD54L2, CPXM2, ABCC4, ARHGAP44, WNT5B, APC, EGFL6, IFFO2, PTPN4, CLSTN1, RPSA, KRT17, PTPN5, SPSB3, MPP7, MAN2C1, CSAD, NR2C2, FRAS1, PIK3C2B, TBC1D8, VIT, FECH, GPRC5B, SLC6A4, TFAP2C, VAMP2, RUFY1, AHNAK, IGDCC3, PRPH, USP24, RAPGEF3, BZW2, SSH1, PRSS12, TSPAN17, RPS24, MDGA2, SLC25A37, ULK2, PHKA1, EP400, PLXNB1, CLDN19, ASAP2, MAPK13, PRDM10, CHL1, SETD5, LMTK1, KCNA2, ATP1A2, ASPA, PITX1, GIGYF1, CKMT1B, RIMS1, EXOC8, FHIP1A, DOT1L, GFPT2, MB21D2, DRC5, TBX4, FAM110D, DENND5B, SETDB1, GPR17, ATP2B2, CKAP5, SLIT3, SLC45A4, LRP11, SNAP91, MAL2, KIAA0930, ARHGEF28, ANKFY1, DIS3L2, KLF5, SEC31B, GPR19, RUNDC3A, AFF4, SKIC3, CH25H, SLCO3A1, MYRF, UBA52, ZRANB1, LONP2, LHFPL3, H2AC21, SNCB, SLC38A12, FLII, RHBDL1, TBC1D2, PTPRZ1, USP13, GABRR1, RPL7, PHKB, WDR17, LRP8, TP63, SEMA4G, CABCOCO1, RGS12, DNAH3, HOOK2, FGD1, TUBA3E, JMJD6, FAM199X, CXXC5, TANC1, SOCS6, CPB1, TARBP1, CKM, FBXO3, IGSF9B, ARHGEF4, ADPGK, CLSTN3, SRP68, ST14, SEMA3E, RAB30, METTL22, TMEM82, CFAP99, SEZ6L2, FREM1, KRT84, TMEM267, SRGAP3, ZBTB37, UCP3, DSC1, TSC1, YIF1B, COL21A1, RPL27, ZDHHC5, ARAP3, RABGAP1, CAMKK1, SLC1A1, H3C1, RPL17-C18orf32, CACNA1D, EPB41L4B, ATP9B, HDAC6, LRIG1, PRRG1, ARFIP2, ARFGAP1, SH2D3C, CTSO, IPPK, BLTP3A, PLEKHG4, SHKBP1, FKRP, COL4A2, BLM, PTX3, WDFY4, PHYKPL, DDX6, ARMC3, SLC44A1, GAL3ST4, STK3, ECRG4, APLP1, DNTTIP1, PIK3C2A, CASTOR1, KCNB2, GREB1, FBLN1, TMEM101, POGZ, RAVER2, RUVBL2, ABCC1, MCTP1, MIGA2, MMP24, NSF, RACK1, PFKL, ELMO3, SNAP29, STAT6, CDH7, JADE2, FAM78A, HAPLN1, GRIA1, ARMC1, CACHD1, KRT8, SNX19, FSD1, ETNK2, SYP, ACACA, HPSE, USP20, H4C15, BCR, NPAS3, FBXL20, ITGA10, PLEKHG3, RNF217, ZNF711, GPM6A, CLDN1, PCDH12, GXYLT2, CSGALNACT2, YDJC, DLX5, KIF15, TCF7L2, MBTD1, SHTN1, B4GALNT1, PCM1, CADM1, DOCK4, CNKSR3, GIT1, NCKAP1, PIEZO1, ANXA2, PTK2, MYL4, DOCK10, PLEKHH2, TMCO4, PRPF8, LRRCC1, CLCN5, ASB1, NALCN, SACS, ACHE, DMXL1, EPHB3, CLCN2, SULF2, CFAP57, CHD1L, NLGN4X, PCSK1, EOGT, AGTPBP1, FAN1, PADI2, SCN2A, CFAP251, BEND5, FURIN, CDC42BPA, H4C2, ADAMTS10, PLPPR5, UGGT1, TYK2, B3GNT9, FBXO33, UNC5B, DCAF8, PATZ1, KCNQ5, NSMAF, CLDN4, WDR31, ATF6B, NHERF2, ILDR1, XPR1, ZBTB7A, IGSF9, WDR62, ZBTB22, VANGL2, FUBP1, COL11A1, RHBG, PLEKHA8, ZBTB44, LRAT, XPO4, SLC37A1, AFAP1, DHTKD1, NOS1, ERC1, ARHGEF6, RHOT2, CELSR1, PCLO, SCYL2, RPL24, SHPK, ROBO1, KIAA1549, ASXL2

Column: 41467_2018_5311_MOESM5_ESM.xlsx-48h_OE_UP_Vs_ATAC-Genes
Caption: data from fli:hHLXOE or hlx1MO embryos at 48 hpf (NBT, P ≤ 0.05 and ≥**2**)  Supplementary Data 2
Genes (353): PLXNA4, KCNK6, SOS1, PIK3R1, SEMA3D, BRINP1, GCH1, RACK1, BCOR, PPP2CA, FKRP, PRPF8, SHCBP1, CHD1, MAPK6, GATA5, AP1M2, CERK, EHMT2, WDR35, EIF2AK2, MAG, TMBIM1, PLPBP, GALNT2, ANKRD13A, RIF1, KCNAB2, TGFB2, ASPA, BNIP3, ANKRD13B, RPS3, COL4A5, ESRP2, USP25, SMPD4, CCNI, GPCPD1, GFPT1, NAT14, FBXW8, VANGL2, AGTPBP1, OSBP, TTC21B, TIAL1, PLCG1, KANK2, YOD1, ATL1, EFS, UBP1, ADCY5, IPO8, VAMP1, VIM, NDRG2, C6, UHMK1, AMD1, ADAMTS5, INPP5F, GATAD2B, CDK4, USP47, CPLX2, DTX2, VPS13A, KATNAL1, TBC1D25, SERPIND1, SYT4, FSD1, VAMP2, SMAP2, VKORC1, BMAL2, GATM, CAPN7, PLEKHM1, RPSA, AGO2, CASTOR1, HERC3, RHBDL2, TMF1, DISC1, RPL14, GGA3, RAB11FIP3, CASD1, EFHC2, LRP3, SHC2, NUMA1, TRIM9, SYT13, RAB3GAP2, SLC25A37, HIC2, RANBP10, MBTPS1, HAPLN3, VPS39, RPS25, GOLGA2, KDSR, TPRA1, KIF3B, OGA, NBAS, MBNL1, LRP8, MINK1, SLC6A13, CHFR, TMEM120B, NUP98, ITGAV, FECH, FLII, TMEM38A, JUND, GAL3ST4, KAT6A, SIN3B, PPFIA4, RPL27, PTCH1, CEP290, TAF1, SOX10, RPL10, TFAP2A, USP49, CPEB4, DHTKD1, EDAR, PALM3, IGF2R, CDH6, RHAG, HIP1, DGCR2, KLF13, HAS3, NCBP3, ENTPD3, TUBB1, KMT2A, PLBD1, EIF3F, FRS2, FAM149B1, STAT6, RPGRIP1L, PYCR3, FBXO22, GOLGA3, RPL13, COL18A1, CDC5L, IGF2BP1, TRMT44, GAPVD1, KLF9, ASB1, PACS2, RBP4, WNT5A, RPL13A, DDIT4, SLC1A1, AACS, IER2, UNC5B, TMEM82, RPS9, PLCB3, YTHDC1, SHISA4, OGN, EGFL6, DMD, NDRG4, SYTL1, LMTK2, HSD11B2, MEPCE, PRKRA, FBXO3, GUCY1B1, ARHGEF11, CA5A, REV1, ATP2A1, CTNNAL1, BCAM, EIF4A2, ADA, CXADR, SYNM, OPCML, SUN1, NOTCH2, SMURF2, SMPX, TUBA1C, FHIP2A, CCDC102A, CHD8, GON4L, SUOX, FA2H, NPNT, PCP4L1, RETREG2, TUBA1A, KIZ, ELOB, XRN1, BCL9, EYA4, PDYN, SFXN1, TSC2, CALCA, RPL23A, TENM4, ACSBG2, TNC, BOC, AARS1, SCRIB, ARMC1, ACHE, SEC23A, ADPGK, EXOC4, CABLES1, JPH2, JMJD6, RNF217, KLHL31, LRP12, ACTN4, ACCS, RFLNA, B3GALT6, ORAI2, INTS6L, PTCH2, HPS1, PRCC, LIMCH1, RHBG, LRP5, TRIP11, ACTR3, STX1B, CELSR2, RPL11, ZDHHC17, RPL31, HTT, CDC42BPB, ALDH4A1, ROBO3, TOP2B, BNIPL, KDM4C, MINDY2, PNISR, LAS1L, LURAP1, MIEF2, TBX4, SRP68, SCARB2, UBA52, EHD3, ITSN1, PCSK1, STRN, PHYKPL, RPL7A, DAPK1, SNAP29, DPYSL3, KANK3, B4GAT1, LIMK2, SNRNP200, BTBD7, SPG11, SALL4, NXPE3, PCSK2, RPS10, GRK3, GXYLT2, NUDT4B, APC, TET3, STK3, NOVA1, BRAF, RHOT2, LCAT, RPS3A, DYNC1I1, PITX2, TMEM178B, HEG1, AXIN2, GOT1, SCARA5, ADAMTS10, PIKFYVE, ADGRV1, ZBTB43, ZMYM4, CHD1L, KLF4, EFHD2, RIPOR2, PPM1E, HDAC10, LHFPL3, FBXW5, EXOC8, TRPS1, CCPG1, PGAP6, PRUNE1, DENND5B, SLC16A4, NCOA2, ABCG1, NME5, EPG5, ADGRA2, FGFR2, FAM199X, F10, SPTB, ANKS3, DYRK1B, SNAP47, ATP7A, STX10, SLIT3
